Paper: PMC12019330
Source: Rummagene, which extracts columns of genes from supplementary tables. Genes are given as human symbols even where the study used another organism, and not in the table's order.

Column: 41598_2025_Article_98725.nxml-Table_3-Unnamed_0; 41598_2025_Article_98725.nxml-Table_4-Unnamed_0; 41598_2025_Article_98725.nxml-Table_5-Unnamed_0; 41598_2025_Article_98725.nxml-Table_6-Factor
Genes (6): ATP5PF, F2, F3, F5, F7, F8
